Paper: PMC8599455
Source: Rummagene, which extracts columns of genes from supplementary tables. Genes are given as human symbols even where the study used another organism, and not in the table's order.

Column: 41467_2021_26966_MOESM7_ESM.xlsx-043021_Mesp1-CreE95_KOWT_DEG_FC-Unnamed_6; 41467_2021_26966_MOESM6_ESM.xlsx-Marker-Unnamed_5
Caption: another for Tbx1Cre Ctrl vs Tbx1Cre cKO embryos (Supplementary Fig. 7 and Supplementary Data **4**)  Supplementary Data 4
Genes (11): BBS9, C12orf57, C2, C3, C4A, C5, C6, C7, C9, PLAC8, SUPT20H
